Paper: PMC11988273
Source: Rummagene, which extracts columns of genes from supplementary tables. Genes are given as human symbols even where the study used another organism, and not in the table's order.

Column: KGMI_A_2486517_SM7679.docx-1-Gene_target
Genes (15): IFNA17 IL1B IL10 CXCL8 TLR8 TLR7 PGK1 ACTB TGFB1 IL6 IL4 TNF TLR9 TLR4 TLR3
